Paper: PMC13613573
Source: Rummagene, which extracts columns of genes from supplementary tables. Genes are given as human symbols even where the study used another organism, and not in the table's order.

Column: v1.xml-TABLE_I-Capacitor_nF
Genes (8): C12orf57 C2 C3 C4A C5 C6 C7 C9
